Paper: PMC10794688
Source: Rummagene, which extracts columns of genes from supplementary tables. Genes are given as human symbols even where the study used another organism, and not in the table's order.

Column: 42003_2023_Article_5743.nxml-Table_2-Gene; 42003_2023_5743_MOESM4_ESM.xlsx-Sheet1-Unnamed_11
Genes (8): ARHGEF7 CLDN12 DCLK1 DPP4 GLI3 PRP4K PTPRD SP4

Column: 42003_2023_Article_5743.nxml-Table_7-Gene
Genes (14): BDNF CFH F13B F5 FLT1 IGF1 IGF1R IL4R LRP4 NRG1 PGPEP1L RELN STAT1 TTR

Column: 42003_2023_Article_5743.nxml-Table_8-Gene_name
Genes (11): ARHGEF7 CLDN12 DCLK1 DEF8 DPP4 GLI3 PTPRD RELN RPL30 SP4 TUBB3

Column: 42003_2023_5743_MOESM2_ESM.pdf-0-Gene_Name
Genes (5): BDNF EPAS1 NOS3 THSD4 VEGFA
